Gene lists read by software from the paper's tables and supplementary files (Rummagene). Names were converted to human gene symbols, whatever the organism studied; row order is not kept.

Genes (6): BRAF, ERBB2, KRAS, MAP2K7, VEGFA, ZHX2
Column: ott-15-1331.nxml--Target

Paper: PMC9645123
